Paper: PMC10231934
Gene lists read by software from the paper's tables and supplementary files (Rummagene). Names were converted to human gene symbols, whatever the organism studied; row order is not kept.

Column: elife-85779.nxml--Primer
Caption: ACAT2ACLYAPOEASNSATF3ATF4ATF5CAMK2BCHAC1CHL1CHOPGABRA5GABRB2GSRHMGCRLDLRMSMO1NCAM1NRG2PCBP1PCK2RER1RPS20SLC13A5SLC25A20ST8SIA4TBPTRPC3TSPAN7UNC5AVAMP2WARS
Genes (32): ACAT2, ACLY, APOE, ASNS, ATF3, ATF4, ATF5, CAMK2B, CHAC1, CHL1, DDIT3, GABRA5, GABRB2, GSR, HMGCR, LDLR, MSMO1, NCAM1, NRG2, PCBP1, PCK2, RER1, RPS20, SLC13A5, SLC25A20, ST8SIA4, TBP, TRPC3, TSPAN7, UNC5A, VAMP2, WARS1
